Paper: PMC4890179
Gene lists read by software from the paper's tables and supplementary files (Rummagene). Names were converted to human gene symbols, whatever the organism studied; row order is not kept.

Column: srep27221-s2.xls-2_Data-Unnamed_6
Caption: Supplementary Dataset S1
Genes (1091): HMGB3, IPO5, ANXA7, ATP2A1, CAPG, SSB, TWF1, SSRP1, DHX15, FAM3C, KIF2A, ITGA3, SNRPD2, PCSK1N, MGST1, HSPA5, RAN, ACSL3, CPQ, SYT2, SEC11A, SLC44A2, PGM3, UQCRFS1, AP3B1, CPT2, ALDH2, HSD17B11, TRAPPC3, SLC2A1, ENO1, ABHD14B, ATP2A2, ROCK2, RPL4, CA7, DHX9, DDB1, PSMA7, RPL27A, AP1G1, STX1B, RPL13, ALAD, COL12A1, COPB1, GLO1, ACSS2, ARPC2, PPP2R1A, FUS, GOLT1B, LAMP2, PTGES2, RPL27, CD81, IGF2BP2, CSHL1, FUBP1, S100B, XPO1, SLC25A31, RRAS, APOE, TPR, RTN4, S100A1, UGGT1, NARS1, TECTA, CAPRIN1, ACTR2, LDHB, ASPH, NID2, TRIM28, LONP1, HP1BP3, RPS15A, CNTNAP1, STT3A, ACADS, COL18A1, PIGQ, ENO2, PDXK, DLAT, H1-3, RPL9, ALG2, HINT2, SNU13, SCAMP1, ENPEP, ST13, RPL18, PGAM1, CKM, EIF3A, COPS4, SFXN3, FLNB, RPL17, COL9A2, NDUFA6, RPS25, CA14, EPRS1, FSCN1, CHADL, ATP5F1B, DBT, HSD17B12, EPCAM, APMAP, TNC, PDK3, TOP1, NDUFA10, PRDX3, AP3D1, HSPD1, FLNA, RPL3, MAPK3, CLPP, YWHAE, GLYR1, CAPN2, GLUD1, PARP1, RIDA, SAMM50, PDIA6, KCTD12, DNM1L, PCBP1, TNS1, CLASP2, RAB4B, GCN1, PGLS, COL4A1, HMGB1, DHX30, ITGA6, COL15A1, GSR, RANBP2, FGA, ATIC, SLC12A2, ENPP1, LRTM2, RPL10, RPS26, OTUB1, FARSA, EHD3, ERAP1, GOT1, AKR1A1, HSPA4, COPG2, CKB, KCNA10, EIF3B, FBN1, COL2A1, CALR, LTA4H, PSMB4, VCP, HK2, MPZ, EIF3L, NUP210, VWA5A, PSMB2, ALDOC, ACOT13, AP2A1, LAMA4, PCBP2, ALDOA, EHD2, PKM, EFHD2, CRMP1, NDUFB4, SDHA, ALDH3A1, DPYSL2, ISOC1, ISYNA1, CCT5, MCCC2, DCPS, NHP2, CHDH, NT5DC3, SLC25A12, MYO1B, CAMK2G, PCCB, CNP, HNRNPK, LMNA, LDHA, C3, ANXA4, ATP6V1G1, POR, OPA1, PGM2L1, ACO1, RPL6, ACO2, ERP44, NPM1, TJP1, ARPC3, PEBP1, ACOT1, HSP90B1, HSP90AA1, MMAB, FKBP4, GNB2, SLC3A2, ARHGDIA, PFKL, MYH4, DLST, MTAP, CS, SEC31A, TMX4, CYB5A, SACM1L, SORL1, HNRNPM, RPN1, NDUFV1, PLP1, PURA, ATXN10, MATR3, RPL21, NAXE, CD47, ENDOD1, MPC2, DLD, EIF4A2, RUVBL2, AGO1, NDUFA8, LRRC8D, INA, GLUL, AHNAK2, MAG, AFG3L2, GRHPR, YWHAG, PPP1R7, PDCD6IP, PFN1, ATP6V1C1, CYFIP1, NAGA, H3-3B, ESPNL, SERPINH1, ACAT1, TXNRD1, HNRNPD, BLVRA, RPL30, CDIPT, PSMA3, SLC25A3, ATP1A3, NAXD, NEDD4, GCDH, TPD52, RPL24, CA3, CLTC, HEBP2, SORBS2, PGK1, NOP56, MBP, HNRNPA3, VDAC2, STX7, ILF2, OTOGL, HNRNPA2B1, SSR4, HNRNPAB, NDUFS3, RACK1, SCP2, MECP2, DDX17, SHMT2, AP2M1, COX7A2, UTRN, FAM120A, GNB1, ATP5ME, CYC1, ALDH6A1, THOP1, H4C11, AFDN, CD9, HHATL, ACOT2, SDHB, ATP5PF, ATP5PO, COX4I1, HNRNPA0, CDC42, CCT2, USP9X, GDI1, ALDH7A1, PCYOX1, SLC25A13, ARCN1, PCCA, IMPA1, RAB21, ANP32A, DDX1, MCU, CADM4, GDI2, STIP1, RPS2, ATP2A3, VARS1, TRIM2, EIF3C, PTPRQ, GNA11, MT-ATP8, COL6A2, NUCLEOLIN, ESYT2, HNRNPDL, RPLP2, HSD17B8, EPM2AIP1, IDH1, STT3B, ESYT1, TST, NDUFB7, MAN2C1, NPC1, DDAH2, RPS13, ANO6, ATAD3A, PPP2CA, MTCH2, DYNC1LI1, RPS7, ILF3, DCN, KIF5B, MTHFD1L, RALA, RAB6A, CCT7, VDAC1, NEFM, CAD, PRDX6, CFL1, PDCD10, YWHAB, DDX3Y, GAS2, RAB5A, OC90, HMGCL, PRDX5, PSMA2, RPS4X, ERLIN2, COPB2, HSDL2, COMT, SCCPDH, ELAVL1, TPI1, ATP5MG, ERP29, MSN, TBL2, RCC2, CTNNA2, NONO, RAD21, ACOX1, ATP6V0D1, GSTZ1, SUN2, SEC23A, ATP1B3, PPP1CA, LAMB2, HNRNPA1, GANAB, UGDH, MYO1C, MTHFD1, CALM1, RPS24, SOD2, PLXNB2, COL9A3, SSR1, FLOT1, PGD, DDOST, OGN, ALDH4A1, GART, PDK1, SMC3, ATP6V1B2, RHOT1, ZBTB20, MAPK1, ACSS3, NDUFS2, PSMC3, PSMC2, DKC1, MGLL, SLC25A5, MYH11, DAD1, MYO7A, MPST, CHCHD3, REEP5, WARS1, HMGB2, UBE4A, PRKCSH, NDUFB10, AGRN, HSPA12A, TMEM33, PSMA1, FBXO2, OXCT1, LMNB1, NPNT, XIRP2, DCLK1, FARSB, ACTL6A, IMMT, SMC1A, AHCY, ANXA1, SF3B1, RPS16, HSPE1, CANX, SDR39U1, JUP, RBMXL1, APP, NDRG2, ALDH9A1, ME2, FERMT2, IDH3A, GOT2, NSF, SLC5A3, VAPA, BCAT2, RPL23, ADD1, SUCLA2, ATP5PB, NANS, GLG1, DDX5, SRI, HSD17B7, RAB2A, PLLP, NIPSNAP2, MCCC1, TMED10, SFXN5, LIMS1, SF3B3, ATP6V1A, OTOG, SRSF3, EIF2S1, RPLP0, EMC2, GTF2I, NDUFA11, NHERF1, ERICH3, LRPPRC, LAP3, AHCYL2, BPHL, SIRT2, EHD4, COL1A1, IVD, OGDHL, TCP1, ACOT7, SLC25A11, ABAT, RPL22, DNM3, RHOB, DSP, HYOU1, MOGS, TGM2, UQCRQ, HMGCS2, ABCD3, HNRNPF, BDH2, USO1, IQGAP1, THY1, UQCRB, HACL2, ATP8A1, ATP5PD, KCNA1, CLIC6, ACADVL, MELTF, PCBP3, PFKM, ARL6IP5, DEK, SCFD1, OLA1, PPP2R5B, DMD, SNRNP200, ASRGL1, SMARCE1, NHERF2, KHSRP, CAND1, OGDH, RPL12, FAR1, KPNB1, SLC25A1, TIMM44, APOD, ANK3, NDUFS5, RPL35, VPS29, DRG2, TMED9, DYNLL2, ATP2B1, RPL36, HACD3, LMAN1, IRGM, RPS11, GSTA4, SFXN1, PSMD11, H1-0, ME1, CAPN1, EIF3E, FTH1, EPHX1, SOD1, ADAM10, GPX2, TGFBI, EIF3F, UBA1, LAMA5, PSAT1, KIF13B, TFAM, VAPB, NDUFS7, MAOA, TMX3, PSMC5, LMAN2, ECH1, CAPZB, NDUFA7, MLEC, SGCD, BCAM, YWHAQ, RPL10A, CLIC5, PGM2, NCSTN, SPR, ATP5F1C, HDLBP, CKAP5, PGM5, RHOC, ACSL1, NAPB, STARD10, ETFDH, FAHD2A, DPYSL3, PPP1CB, NIBAN2, RPS14, PTRH2, LIN7C, TECR, AHNAK, LAMB1, NXF1, CPNE3, SNRPE, HNRNPL, EDC4, PSMD6, DYNC1H1, TNS2, CCT3, SRRT, RAP1B, MMUT, GLOD4, FDXR, CALB2, NAPA, LAMC1, COL6A3, WDR1, ANPEP, NDUFA5, PCK2, EZR, VCL, ASAH1, CYB5R3, COL11A1, AP3B2, DNAJA4, DNM2, SLC25A4, BSG, PSMD13, ACAA2, CNDP2, ECI2, COL1A2, CAVIN1, ABI2, COX5A, M6PR, RPS9, SRSF1, STX12, EEF1D, VAT1, EEF2, DECR1, HPCAL1, ACAD9, ITIH5, MACROH2A1, USP5, MAT2B, NDUFA2, PSMB5, PSMC1, VPS35, PHGDH, PSMD3, SNX1, RPS6, ITPR1, CYP2S1, GSTM5, KGD4, GJC3, CEP41, PDIA3, RPL5, OSBPL3, FDPS, PDHA1, STOML2, PPIA, ACADSB, SLK, RAB11A, DHRS4, RHOA, CCT4, PSIP1, CTNNB1, PRDX2, ARHGAP1, MYL12A, TLN2, GIPC3, MYH14, CLASP1, BGN, RAB14, PLOD1, ACLY, RPS17, HIP1, GORASP2, EPYC, OTOF, RBM39, RPL38, VIM, IDH2, UBE2N, GSTP1, SYNGR1, HTRA2, TXNDC5, SURF4, STXBP1, NME3, MAOB, TOP2B, NACA, CISD1, FSCN2, H2AZ1, NUP155, SFPQ, LRP2, TLN1, COL14A1, SQOR, ERMP1, PACSIN3, RPSA, NEFL, DDX3X, NUDC, CP, ATP6V1E1, ANXA2, MACROH2A2, SIL1, IARS2, PRPF8, DCTN2, MATN4, NDUFS1, ITGB1, ACADL, NDUFC2, CAPNS1, OAT, MYH9, FASN, OTOA, GPD2, AK3, CTBP1, PDXDC1, HPCA, LRRC59, DDX6, CMTM5, CCDC88A, ACAD8, ABCA5, DMGDH, DPP4, DSTN, PUF60, AK1, HSPA9, LRP1, FNTA, RPS10, FKBP2, TRIP12, IDH3B, DCTN4, RCN1, ABHD12, ETFA, HSPA2, ARPC5L, PSMC6, CSNK2A1, NDRG1, HKDC1, SCIN, PPP1CC, PDHB, PSMA4, RPS20, SNRPA, CAMK2D, HSD17B4, TALDO1, DDX39B, LMNB2, HNRNPUL2, NAMPT, ACTN4, MYO1H, HNRNPR, GNAS, ATP1B2, BCAS1, RPL7, MYO6, NOMO1, RPS5, RPS12, DNM1, RPL32, APOO, PARVA, ECHS1, HADHB, RDX, CAP1, CPNE1, RPN2, EML2, ACSF2, HADH, VPS4B, RPS8, S100A11, FAM162A, PGRMC1, COLGALT2, LETM1, CBR1, PDLIM5, UBB, SRSF7, PHB2, VWA8, TTN, MT-ND1, ACTR3, FREM2, GSTK1, EIF4A1, TOMM70, NDUFA13, ANP32E, HIBADH, PTGDS, NCEH1, PABPC1, NSFL1C, TKT, GSN, PADI2, KCNJ10, MYH10, PSMD2, SLC4A1, PARK7, MT-CO2, RAB18, RPS3A, PAFAH1B2, RPS18, PPIB, PSMB3, CSRP1, ANXA5, AP1M2, PDIA4, PURB, NID1, NOP58, SUCLG1, ALDH3A2, NDUFB5, LRBA, GPD1L, CAPZA1, PLCB4, IQGAP2, IDH3G, TMED7, BPNT1, SLC12A6, NDUFB8, SLC27A1, EEF1G, WDR11, NPEPPS, ECI1, ACTR1A, TCERG1, AUH, EFTUD2, SND1, COX6B1, GLS, ALDH5A1, PPP2R2A, ANXA3, HSPG2, HSPA12B, EMILIN1, HSD17B10, HADHA, ANXA11, SNRPD3, PITRM1, RPL23A, EMC1, PAPSS1, FBN2, RAC1, ACSL6, DARS1, NDUFV2, PYCR1, CHD4, RPRD1B, RPL18A, HNRNPC, RRBP1, DYNC1I2, ACTN3, CPT1A, ACADM, UPF1, CAPZA2, ATP6V0A1, RPS3, PRKACB, ATP1B1, TARS1, MANF, HNRNPUL1, SLC44A1, TOLLIP, COL11A2, MYOF, LRPAP1, ADD3, CNMD, PRKAR2B, VDAC3, ATP5F1A, AP2A2, SLC25A20, PRKAR2A, GJB2, RARS1, COCH, SMARCC2, H1-5, SGTA, TARDBP, WDFY1, COPA, VWA1, PEF1, AIFM1, PDHX, LAMA2, P4HB, UQCRC2, H1-1, ANXA6, ALDH1A3, BHMT, MDH1, PFAS, FAF2, PAFAH1B1, SEC22B, HNRNPU, RALY, DNPEP, MYL6, BDH1, MYBBP1A, API5, PSMD12, PSMC4, COX6C, FRAS1, THBS1, SEC24B, SYNCRIP, SYT1, AGR3, SRGAP1, COXFA4, ATP5MF, TJP2, MBD2, RPS19, ETFB, GPS1, SNTB2, ADSS1, NDUFA9, MTCH1, ALDH1A1, PHB1, VPS26B, FABP7, PSMD1, MTARC2, CTNND1, SKP1, COL9A1, RBP1, EIF4A3, SLC1A3, PLAA, TOMM34, UQCRC1, CAT, RPL14, PREP, APOOL, H1-4, CMPK1, ACTN1, COL4A2, HNRNPLL, RUVBL1, CDC42BPB, DHRS7, SDF2L1, COL6A1, FLOT2, TMOD1, IBSP, SLC25A22, AARS1, DAG1, ARPC4, MDH2, CCT8, NCKAP1, COPG1, DCTN1, CKAP4, SUCLG2, MYO1E, RLBP1, AHSG, NCAM1
